Source: Rummagene, which extracts columns of genes from supplementary tables. Genes are given as human symbols even where the study used another organism, and not in the table's order.

Genes (6): ABCC6 APOB COL5A3 LYST POLR1A TTN
Column: 12864_2024_Article_10617.nxml-Table_1-Gene; 12864_2024_10617_MOESM2_ESM.xlsx-Table_S1-Gene_name

Genes (17): ATM CAT CGA DOCK11 FLVCR2 GAA GCA GGT1 GLS GLYAT ITGA2B MPG QPCT SERPINA1 TAT TGM2 UGT8
Column: 12864_2024_10617_MOESM2_ESM.xlsx-Table_S1-Alternative_codon

Paper: PMC11403954
